Paper: PMC9548553
Gene lists read by software from the paper's tables and supplementary files (Rummagene). Names were converted to human gene symbols, whatever the organism studied; row order is not kept.

Column: Table1.XLSX-S2-Unnamed_2
Caption: Click here for additional data file
Genes (448): BCL11A, MRC2, SLC16A7, SRSF10, FCGR3B, FZD2, CASP8, PHC3, GUCA1A, ZBTB16, ICA1, WDHD1, UBE2L3, PLA2G6, SLC18A2, GSTA4, PNOC, MPO, CCL7, ANP32B, CLEC5A, MME, SGMS1, IGFBP5, ME1, MAOB, F13A1, RBM3, CYBB, NEFL, POMT1, PTPN13, SLC7A10, YME1L1, COCH, CH25H, DDX17, MSR1, NCALD, TRMO, TRPV6, PVALB, COL8A2, PCNX1, BATF, ELAPOR1, IL17A, GZMA, CHIT1, CLC, CCR9, TTC38, FPR1, ITM2A, SIGLEC6, TACSTD2, PHEX, RAI14, MAPRE3, HDC, ABCG2, GZMH, STX16, TECPR2, FLI1, IL5RA, PSMD4, THADA, ANOS1, PTGDS, PCM1, ANK1, KIR2DL3, EVI5, MYO15B, MUC3B, ALPL, MS4A1, FOXJ1, CDC14A, SCARB2, CD96, PPM1H, CCL17, PHF10, LAMP3, GTF3C1, SYT17, KLF12, CYSLTR2, CSF2, SF1, GNG7, ATP9A, EMP1, KIR2DS5, NKG7, CD3D, KLRB1, S1PR5, FOXP3, CD2, KIR3DS1, PDCD1, ZNF747, KIR2DS2, CXCR2, ABCC4, SIK1, TPSB2, KIR3DL1, THBS1, CDK5R1, CXCR1, PDLIM4, FLT3LG, TCL1A, IFT38, CXCL13, IL21R, HBEGF, DUSP4, CPA3, FRYL, AKT3, DYSF, MADD, ELANE, ADCY1, MB, PCOLCE2, PPP2R5C, KAT6A, FUT5, DHFR, GZMM, G0S2, CHI3L1, CR2, RCOR3, DUSP5, NCOR2, KCNK5, CLEC10A, DPP4, CHGB, NCR1, DGKI, SPIB, ABT1, GPC4, CD160, CDC7, FDX1, DCSTAMP, NUP107, ZNF91, SLC25A12, MEF2C, CD209, TBC1D5, TIPARP, MRTFB, COLEC12, RORA, KIT, BIRC5, CPPED1, ZNF22, PTGS1, BST2, CD1A, CTSW, CCL22, MARCO, CCL1, VASH1, BLVRB, PRF1, TBCC, THUMPD1, LPCAT4, CD84, BORA, HPGD, SLC15A2, THBS4, EZR, SLC30A5, S100A12, APBB2, KANK2, MS4A4A, H1-2, MS4A6A, LTA, HEY1, ZFP36L2, TRAPPC9, APOD, CD72, ATF2, TNFRSF17, ATM, PPFIBP2, FABP4, VWA5A, HPGDS, CXCL5, TAL1, CCL13, FAM111A, PRG2, CAT, LRRN3, TSHR, B3GAT1, SMPD3, CDC25C, CAMLG, HNRNPH1, MS4A2, PRX, KBTBD11, HSD11B1, HELLS, SLC39A14, QRSL1, TRAF3IP3, PREP, CEACAM8, HS3ST2, CTSG, TNFRSF10C, CD1C, HES1, OSBPL10, CYP4F3, DNAJB1, MYO6, LRP8, XCL1, ALDH1B1, ZBTB32, LRBA, CCR2, GSTT1, DOK5, MICAL3, CCL4, RORC, BLK, OAS3, CMA1, DDX50, MGAM, CD1B, GLDC, APBA2, SIAH1, MYO7A, HLA-DOB, NEIL3, BLNK, CTSK, TXK, DTNB, MICAL2, CXCR6, TRAT1, TRA, TMC6, SCG5, PRR5, ADGRE1, VAMP2, SCN3A, LTK, GM2A, CD163, KLRD1, CREBZF, CD93, CTLA4, MPPED1, FZR1, GATA3, AHI1, TCTN2, CSF3R, CENPF, CALB2, CSF1R, SLC24A3, SIGIRR, CD3E, KCNJ15, CD1E, MAGEH1, SRSF7, DUSP2, RUNX3, KIR2DS4, AQP3, LEPROTL1, HPSE, IDO1, CRISPLD2, FN1, LIMA1, GZMB, RNASE2, PTGDR2, EBI3, SNRPD1, CDKN2AIP, APOE, TKTL1, RRAD, ADCYAP1, CYLD, CD28, GATA2, IL22, LIME1, LDLRAD4, RPA1, PTGIS, SLC22A4, NR0B1, SLC7A8, SKAP1, SYNJ1, MAP3K1, TSC22D3, BTG3, TBCD, RAP1GAP, SMAD1, PASK, SIGLEC5, NPR1, PMCH, IL12RB2, NMT2, ZNF205, SH2D1A, TPSAB1, PMEPA1, BST1, SIRPG, LCK, CDC5L, FCRL2, NUDT9, CD70, SH3TC1, FGF18, HRH4, SCG2, KLRF1, LMAN2L, CD3G, FYB1, MCM3AP, GNAS, FPR2, KIR3DL3, BACH2, FCAR, PRKCQ, GNLY, LAIR2, TIMM8A, MLPH, TOX, CTNS, CEACAM3, EGFL6, BCL2, ICOS, IFNG, PF4, SPDYE2, KMT2A, ASF1A, SULT1C2, SEC24C, PPP1R2, IL3RA, ADARB1, TGIF1, CCR3, CD19, HAUS3, DOCK9, IL17RA, IL26, ZNF609, PPARG, LDB3, NFATC3, GDPD5, DNASE2B, NAP1L4, REPS1, SMAD2, CEP68, SLC25A37, ZNF764, KLF9, ABHD2, ACACB, BCAT1, CHI3L2, FEZ1, ABCB4, LILRB2, GADD45A, MMP12, CD38, ATG7, NFATC4, TMEM259, GALC, TLE5, SGCB, BCL11B, KCNH2, CD6, TBXA2R, ST8SIA1, CD8A, CXCR5, MEFV, RRP12, GOLGA8A, APOL3, MAF, H4C11, SLC7A6, USP9Y, STK39, TINAGL1, SYNGR3, CD101, ZNF528, PDXK

Column: Table1.XLSX-S3-Unnamed_2
Caption: Click here for additional data file
Genes (653): ITGA4, CCL14, LILRB5, CLEC17A, EGR3, B3GALT2, RTKN2, LRP1, LIPA, GPR25, BTN3A2, SIRPA, XPO6, C1QB, YBX2, ADA2, PTGES2, F11R, CCL20, GATA3, BRIP1, KRT23, CD69, IL2RB, BLK, MBP, SH2D6, TSLP, ARHGAP15, NAA16, CA2, KANK2, OGT, WNT5B, VNN2, PNPLA6, GSTA4, S100A4, PTGER2, CD151, ATP6V1B2, EXOC6, SIGLEC5, IL17A, DBNL, LAMP3, CCL18, ABCA1, CNPY3, BCL11B, CYRIA, SDCBP, LONRF3, ENTPD5, ASGR2, PKD2L2, MPZL1, CD84, CTSZ, CD8A, NUF2, THUMPD2, RNF141, HSD11B1, CENPF, TNFRSF17, ABCB1, ITGB4, MPL, RDX, CXCR6, DAPK2, TNFRSF6B, CD3E, DAPK1, CCL3L1, ATP5MG, FADD, NCAM1, LAMP2, LCORL, UPK3A, HLA-DQA1, DDX55, TREML4, CD14, CALD1, DAXX, PTGDR2, SKAP1, IL17RA, ITGAL, GBP3, CDHR1, CREB1, RRAGD, EMP1, DACH1, FRAT2, IGSF6, TNFSF14, RHOA, GNAI1, NIBAN3, L1CAM, ASGR1, SLC7A7, CXCR2, FCRL1, B3GAT1, FFAR2, AHCYL2, ITGA2B, CCL23, CD3D, NKG7, SLAMF9, LILRA5, SLC25A37, COL5A3, PIK3IP1, IGF2, ALDH9A1, FN1, ICAM3, ACADM, SLC18A2, CD19, RGS1, GPR65, PTGS2, RPS9, CD101, CD3G, FASLG, CHST15, HTR2B, PQBP1, DRC2, IDH3A, GZMA, MAN1B1, FCN1, PDCD1, CFHR3, HLA-E, CLEC10A, CCR9, DUSP2, BACH2, THBD, CD180, BTNL8, PSAT1, FUCA1, ADAM28, CSNK2A2, ISM2, SAV1, HNMT, RALB, FCGR2A, PRDX1, FPR1, KIR2DS5, CDK5R1, FZR1, BASP1, VCAM1, ST3GAL6, DDX17, IL3RA, CFP, IGFBP5, ATP6V1A, LAMC1, CXCR1, IARS1, LCK, HVCN1, CCL4, FCRL2, ENC1, SIGLEC8, MMP25, RUBCN, CNR2, CLEC1A, AXL, CCNA1, BBS12, ITIH2, S100A9, LRRC42, CHRM3, KLRG1, UPP1, HS3ST1, UBASH3A, FOXP3, CD52, CLIC2, CD48, NCF1, CYP27B1, NOTCH3, CSTB, SLC15A3, ZEB2, AMT, RBMS3, CRTC3, CNPY4, PLAU, DLEU7, ETS1, CRYBB1, HAL, DUSP14, KLHL21, IL5RA, DEPDC5, MYL6B, PTGIR, GNG7, CD72, ST8SIA4, DAB1, C2CD4A, PDCD6, RPL37A, ITGAM, CD300LF, DYRK2, PORCN, HS2ST1, COX7A2L, FTL, RAB1A, ITK, INKA2, KNTC1, CDC5L, RETREG1, CCDC88A, CSF2RA, ALOX15, RPS7, MRC1, SAMSN1, HDC, ESCO2, TNIP2, DPP4, CREB3L4, NOS2, MS4A2, STAB1, GMPR, CCNB1, FCGR3A, FCGR2B, ATP5F1B, METRNL, IKZF1, TAGAP, CSF2, SLC6A4, AHSA1, TCL1A, CD4, TREML1, ARL1, MS4A6A, ATP5F1A, CDK5, C5AR2, GPT2, CFL1, CD83, CCL5, NCR1, KIR2DL2, CLIC3, STAP1, SIGLEC10, BST2, APOBEC3A, CD68, OFD1, ATIC, CARD8, CDC7, B3GALNT1, FCGR1A, CD1D, CYTH1, SIGLEC9, CAPG, IL18BP, DGKH, KIR2DL3, CD59, ACP5, BIRC3, HLA-DQA2, CD79B, ALCAM, KIR2DS1, PARVG, MS4A1, SELP, RYR1, ADAM8, FABP1, MDH1, SLA, COL4A4, KLRC1, PROK2, CLEC9A, LAIR2, CTSG, KDM4C, LRRC32, CBX6, ADGRE3, HRH1, TIGIT, SPIB, PDCD1LG2, TRAF3IP2, EXO1, CDC25C, CTBS, METTL21A, ICAM2, CASP5, CCL26, LGALS1, CD37, CAMTA1, ADGRE1, RETNLB, MMD, HSPA4, CLEC7A, CLEC5A, GPR18, CD22, MARCO, TNFRSF10C, GNLY, TMED2, ARHGAP25, CPA3, FCAR, TRAT1, TACSTD2, KIR2DL1, ADRM1, BST1, TREM1, AKT3, MLST8, RPS24, IGF1, NR4A3, KIR3DL1, FBXO30, PRC1, MGAM, HDAC9, CSTA, CD27, CSF1R, GPR137B, DHFR, SEC14L1, C1orf162, NFATC2IP, EIF1, FERMT3, MICAL3, SH3KBP1, TEX264, GREM2, P2RY10, VNN1, ELMOD3, CEACAM8, UBD, CNR1, PDE4B, IL32, TBX21, SRA1, CD6, GLS2, CREB5, MNDA, IFT80, GRIN1, C5orf15, HUNK, DLC1, CLTB, DAB2, CPM, FCRLA, CXCR4, MAK, SELL, AHCYL1, PDE6C, ALDH1A2, ASB2, FCGR2C, ERBB3, HOXA1, CHST12, FRMD4A, IRAG2, TMPRSS3, IL21R, IVNS1ABP, CD96, FOSL1, CD300LB, TNFAIP2, MINPP1, TMBIM6, EMP3, MC5R, CR2, GPSM3, CCL1, CMA1, GZMK, NCR2, KRT80, S100A8, CRTC2, HAVCR1, FUT4, PLEK, HK3, MOCOS, LDB3, SPCS3, IL23A, PSAP, GPX1, ITGA9, CD70, TRAF1, MSRB1, FABP5, KRT86, AKR7A3, GATM, CD53, DNAJC12, RNASE3, CTSS, CSE1L, EIF3M, PRSS23, NME8, LMNB1, STEAP4, HDGFL2, CEBPA, RNASE2, FES, HSPB6, DCAF12, IL10RB, TYRO3, SIT1, IL17RC, GASK1B, ANXA5, HIVEP2, S100A12, CD7, CDA, MAGED1, CCL13, DAZAP2, GPR183, CD200, RAB27B, BIRC5, ANKRD22, TOGARAM2, KIF11, SIGLEC7, ENG, SP100, RRP12, MFAP3L, GATA2, GEMIN6, CCR2, FOSB, KIR2DS4, NPL, SLC35B3, ZCCHC2, C1orf54, GPR27, GIPR, BCL6, KIR2DS2, ANK1, SERTAD2, ABAT, MMP15, CD40, CDH2, FST, IL12A, PILRA, MICA, TXNIP, CTSD, CD209, RAE1, SELE, KLRF1, FPR2, IL17F, CD38, CEACAM3, CYP27A1, FCRL3, GABARAP, GRB2, FGF2, HIGD1A, CLEC4C, CAPZA1, IRF1, CD36, IL17RE, FURIN, CSF1, SPP1, C1GALT1C1, IL17C, LGMN, CYBB, NUCB2, EIF4A1, PDPN, INPP5F, TREM2, FCRL5, IL26, PTRH2, ALDH3A2, CDH3, P2RX5, OSBPL1A, NRP1, AQP9, AIF1, FZD2, LTC4S, FUT5, SYNM, PELO, PNOC, FSTL1, PHLDA1, CSF3R, DOC2B, RCSD1, GPRC5C, TIMM13, HELLS, CD47, AKNA, MMP12, F12, CCT6B, GZMH, NRP2, FGF18, CXCL1, MAPK7, ZAP70, TLR8, GFPT2, RAB38, STAC, ILDR1, COL23A1, CCR7, CTPS1, DUSP6, AIM2, MARCKSL1, GAB3, PDIA4, CD86, MICB, EVI5, CETN3, BCL2L1, IL4R, CD2, CD33, PLA2G4A, CD207, ABTB1, CLEC4A, C2CD4B, HLA-DOB, KIR3DL2, LST1, RAET1E, ABCD1, ACTG1, ADAMTS3, ACTR3, RNF125, CD109, C1QC, KIRREL3, CRTAM, BTN2A2, TNFRSF1A, ADAMTS12, P2RY14, DYNLL1, CCL21, CD302, DPYD, CSRP2, KLHL7, SMCO4, CCL3L3, PHRF1, HEY1, AMPD2, SNURF, RGS16, HSPA6, BCL2, PSMC4, DLL4

Column: Table1.XLSX-S4-Unnamed_2
Caption: Click here for additional data file
Genes (374): UBE2V2, TP63, RAD51D, CTLA4, ALKBH3, FSTL3, H2BC13, WEE1, TFDP2, PNKP, RB1, NTHL1, TGFBI, SH3PXD2A, RFLNB, CDC7, ORC2, E2F1, PARP3, POLQ, H2BC18, FAN1, TTK, RBL1, ATRIP, SMC1A, POLA1, MNAT1, HLTF, MSH3, ALKBH2, COL4A1, BRCA2, XPA, SKP2, MGMT, ZBTB17, POLE2, NEIL3, FANCI, GSK3B, GATA6, RRM2B, MCM6, ACTA2, HSPB1, OGG1, ORC1, ACTG2, UVSSA, TP53, RECQL5, RNF168, XAB2, CDC14A, RFC4, ADAM19, CDC26, CDKN2B, FANCL, PCNA, MYC, CCNA2, PARP2, CCND2, CETN2, CLDN3, PKMYT1, YWHAZ, GTF2H2, REV3L, CLDN7, FANCC, WNT7B, PTTG1, HLA-C, CDC20, ANAPC2, CUL4B, SMUG1, TELO2, MCM3, PXDC1, RFC5, CD8A, RAD54B, DUT, BRCA1, RNASEH2B, SFN, MPG, RAD23B, EXO1, MMS19, CHAF1A, XPC, RAD1, TDP1, MCM5, PDCD1, SMC3, TFDP1, CCNH, LIG3, TOP3B, TAGLN, XRCC5, HUS1, APEX1, CDKN2C, CUL4A, RNF8, ANAPC1, LOXL2, DDB1, PER1, RMI2, ERCC5, ERCC8, RPA3, EME2, CTPS1, ORC5, EME1, RAD50, MAD2L2, YWHAB, PRIM2, BUB1B, MLH3, SMAD3, UBE2N, TOP3A, CHEK2, EFNB3, FANCA, PMS2, FANCD2, TREX1, MCM4, ORC4, LIG1, POLG, UBE2A, RNASEH2A, WNT5A, TDP2, FGFR3, CDKN2D, ANAPC13, HAVCR2, SHPRH, MSH5, CCNE1, CDK6, FAAP100, CCNB3, RNASEH2C, XRCC2, IGFBP3, FANCG, CDC16, PTTG2, YWHAG, POLD1, CDC6, SMAD2, SOX17, LIG4, CXCL10, ROR2, ERCC4, IFNG, NEIL1, CDC45, POLH, CDK4, MRE11, E2F2, BLM, TWIST1, MDM2, MSH6, RFC3, RFC1, POLN, FANCE, TWIST2, E2F3, CDC25C, ANAPC5, EP300, ADAM12, MCM7, FANCM, RAD21, RAD54L, SETMAR, HES1, TGFB1, PRIM1, WDR48, TCF12, GZMA, FANCB, RAD51B, H2AC13, CCNA1, CD274, CDC23, ATM, PLK1, HLA-B, VEGFA, GTF2H5, FEN1, XRCC6, MCM2, SLX4, SKP1, RNASEH1, XRCC3, RAD23A, BUB1, CDKN2A, H2AX, BUB3, TPM1, DNA2, HLA-A, XRCC4, POLE3, ERCC3, E2F4, ERCC2, POLI, CDC25A, USP1, CDK2, CLK2, HDAC2, ANAPC10, CCNB2, YWHAQ, GTF2H3, PRF1, RECQL4, POLD2, ORC3, PDCD1LG2, ATR, RPA2, CDC25B, RAD17, TBX21, POLM, CDH1, UNG, SOX9, CDKN1B, POLK, POLD3, FOXF1, NUDT1, STAG2, RPA4, RBL2, DDB2, GADD45A, PMS1, POLD4, MSH2, TEK, POLE4, STAG1, H2AC11, POLE, TIGIT, RBX1, CCNB1, CLDN4, HDAC1, CXCL9, CCNE2, CDC14B, ZEB1, TAP2, CDH5, PRKDC, RAD51, NBN, ANAPC11, MUTYH, LAG3, FBXW7, FAP, TNS1, GZMB, GADD45B, SMC1B, RAD51C, CUL1, NEIL2, CNN1, CCND1, UBE2B, RMI1, ERCC6, FZR1, VIM, CDC27, RIF1, B2M, ENDOV, REV1, CDK7, ANAPC4, CHEK1, ORC6, MBD4, YWHAH, MSH4, SMAD4, CDKN1C, TGFB3, CDKN1A, APEX2, CDK1, CREBBP, PALB2, GTF2H4, APLF, TGFB2, SSBP1, POLL, ABL1, ANAPC7, MAD2L1, ESPL1, WRN, E2F5, NHEJ1, RFC2, FANCF, CCN2, ERCC1, DCLRE1C, PARP1, RAD9A, MDC1, BRIP1, XRCC1, AXL, MUS81, TOPBP1, ZEB2, GTF2H1, YWHAE, RAD18, DBF4, RAD52, MAD1L1, RPA1, SOX18, UBE2T, SEMA7A, POLB, TAP1, POLA2, MLH1, GADD45G, FAAP24, RNF4, CCND3

Column: Table1.XLSX-S5-Unnamed_2
Caption: Click here for additional data file
Genes (112): HELLS, PML, ALOXE3, MAPK3, PANX1, NQO1, SQSTM1, G6PD, HMOX1, DPP4, NF2, ALOX15B, RB1, CISD1, CD44, FTH1, VDAC2, MT1G, IREB2, ATG7, ABCC1, ACSF2, GOT1, PEBP1, STAT3, GPX4, ZEB1, ATM, ANO6, AIFM2, IFNG, CDO1, ALOX5, HSF1, SOCS1, CARS1, EGFR, MTDH, PROM2, AKR1C3, NOX4, TGFBR1, CA9, MAPK1, LONP1, ATF3, SLC1A5, SRC, RPL8, ALOX12B, TF, TMBIM4, LAMP2, CHAC1, NFS1, SAT1, SLC7A11, ACSL3, SESN2, HSPB1, SCD, ZFP36, HMGB1, MIOX, BMAL1, PTGS2, BAP1, HSPA5, ALOX12, MUC1, NFE2L2, NCOA4, CDKN1A, GCH1, BRD4, YY1AP1, ACVR1B, ISCU, ALOX15, ATP5MC3, CS, KEAP1, ELAVL1, TNFAIP3, OTUB1, PGD, PHKG2, MYB, FH, PRKAA1, EGLN2, IDH1, ATG5, FADS2, EMC2, ATF4, AKR1C1, CBS, AKR1C2, TP53, ACSL4, PRKAA2, CAV1, CISD2, BECN1, CHMP5, TP63, PRDX6, CDKN2A, CHMP6, SLC40A1, HIF1A

Column: Table1.XLSX-S6-Unnamed_2
Caption: Click here for additional data file
Genes (236): BANK1, CYSLTR1, CCR7, ARHGAP25, IL10RA, SASH3, CD37, CXCR5, CD1C, VAV1, CCL18, THEMIS, PPP1R16B, XIRP1, TXK, GPR65, SELE, TIFAB, PSMB9, P2RY13, IDO1, HLA-DQB2, XCL1, RASSF5, FASLG, CIITA, CCDC69, CXCL9, GNLY, SIRPG, CD19, IRF8, CD247, SAMSN1, LTA, TLR8, TRAF3IP3, PTPN7, TAGAP, ZNF831, GIMAP2, GIMAP1, LAX1, SIT1, TBX21, RASAL3, MNDA, APOC1, ZBED2, CFP, SLC7A7, SELPLG, SERPINB9, STAP1, ITGAL, SH2D1A, TMEM156, LCP2, PTPRC, CD79B, NCF1, CD3D, ACAP1, CXCL10, LAG3, CCL8, PLAC8, BATF2, APOL3, STAT4, SCML4, RHOH, LTB, CXorf65, C1QB, HLA-DOB, GZMB, CD27, SLAMF1, BTLA, ZAP70, IFNG, TAP1, GFI1, P2RY14, CYTIP, IKZF3, FCRL3, IL2RG, LILRA4, IRF1, IL2RB, ASB2, SELL, CD1B, LILRB1, BIN2, SPIB, CD53, PDCD1LG2, MAP4K1, TRAT1, AOAH, CD2, GIMAP4, VCAM1, ZNF683, CXCL11, CTLA4, PRKCB, KCNA3, SLAMF6, LAIR2, LAMP3, CD8A, EVI2B, KLRB1, ADAMDEC1, PARP15, HLA-DMB, C16orf54, IL21R, CTSS, GBP5, CD40LG, FCRLA, IKZF1, NCKAP1L, P2RY10, STX11, PLA2G2D, PSTPIP1, CCR2, PATL2, GPR171, CR2, SLAMF7, CD38, AIM2, FCRL1, NKG7, LST1, ICOS, CLIC2, CYBB, CCL13, GPR18, CCR6, GRAP2, SLA, PIM2, GMFG, CRTAM, CD96, CTSW, FGL2, WARS1, TCL1A, SLAMF8, CD69, SAMD3, FCN1, CD3G, PLEK, MS4A6A, CXCR3, HCLS1, RAC2, GZMA, TNFRSF9, CCR5, TLR10, CD226, HSH2D, CD48, KLHL6, CXCL13, PRF1, APOBEC3G, TNFSF13B, CD52, CD300LF, TBC1D10C, TIGIT, IRF4, HLA-DMA, TNFRSF17, HCST, CCL5, PIK3CG, IL18RAP, GZMH, TFEC, DOCK2, ITGB7, CD5, GBP1, MS4A1, HSD11B1, HLA-DPB1, RBP5, ZBP1, TIMD4, GZMK, VPREB3, UBASH3A, EOMES, CD6, CST7, ARHGAP9, MZB1, BIRC3, SLA2, LYZ, GBP4, ITK, SAMD9L, CHIT1, CD7, CCL4, KLRD1, LY9, IL7R, CCL19, IL16, RGS18, CORO1A, GIMAP7, SIGLEC10, CCL21, CXCR6, LCK, LGALS2, CLEC10A, PYHIN1, FCRL5

Column: Table1.XLSX-S7-Unnamed_1
Caption: Click here for additional data file
Genes (20): GZMA, PSMB9, GBP5, IFNG, SLAMF8, IDO1, HLA-DOB, CR2, GFI1, HSD11B1, SIT1, GPR171, IKZF3, LGALS2, GBP1, ICOS, CD1B, CD8A, LAMP3, CXCL13
